Paper: PMC10910246
Gene lists read by software from the paper's tables and supplementary files (Rummagene). Names were converted to human gene symbols, whatever the organism studied; row order is not kept.

Column: mmc22.xlsx-Table_S21-Unnamed_2
Genes (28): ABHD11, ACSM3, CDH3, CDK1, COIL, COQ9, CROT, EHHADH, INTS3, MRPS22, MSH2, MSI1, NFX1, NME2, PCDH1, PM20D2, PRDX6, RAB3D, RBM47, SLC25A4, SLC25A6, SLC35F6, TARS2, TMEM68, TRIT1, TSPYL5, URI1, UTP3

Column: mmc22.xlsx-Table_S21-Unnamed_5
Genes (263): AAGAB, ABI3BP, ACTN1, ADD2, AEBP1, AGAP1, AGT, ALDH1L2, ALDH3B1, ANTXR1, AP1M2, AP3M2, ARHGAP35, ARNT, ASPN, ATL1, ATP6AP1, ATXN3, BABAM1, BGN, BID, C1QTNF3, C1QTNF5, C1orf198, C2, C3, C5, CACTIN, CADM1, CALD1, CAMSAP3, CASKIN2, CCDC80, CD55, CDC42EP1, CDH13, CEP97, CFB, CHI3L1, CHST14, CILP, CILP2, CIZ1, CKAP4, CLEC11A, CLIC4, CLSTN1, CNN1, CNN3, CNPY3, COL11A1, COL12A1, COL18A1, COL2A1, COL5A1, COL5A2, COLGALT1, COMP, COPS7B, COPZ2, CPXM1, CPZ, CRTAC1, CRTAP, CSPG4, CSRP1, CTHRC1, CTU1, CYBRD1, DCUN1D5, DES, DIP2C, DMTN, DNAJC1, DPYSL3, DST, DVL3, EIF4G3, EPHA1, FAM114A1, FAP, FBLN1, FBN2, FCGBP, FHL2, FLNA, FLYWCH2, FMOD, FN1, FNDC1, FNDC3B, FOXK2, FZD1, GFAP, GLB1, GLE1, GNA11, GOLIM4, GOPC, GPC1, GPC6, GPX7, GPX8, GRAMD1A, HDAC4, HDLBP, HRAS, HS2ST1, HTRA1, HTRA3, IDUA, IKBIP, INPP5A, IPO13, IRAK1, ITGA11, ITGA5, ITGAV, ITGB5, ITIH1, ITIH3, ITSN1, KANK1, KEAP1, KRT72, LAMB1, LARP1B, LBP, LMCD1, LOXL2, LPP, LRP1, LRRC14, LTBP1, LUM, MAMDC2, MAN1B1, MAN2B1, MAP1B, MCRS1, MFGE8, MFSD1, MICAL2, MID1, MMP11, MMP14, MMP2, MPRIP, MSR1, MXRA5, MXRA7, MXRA8, MYH10, MYL9, MYO1D, NCAPD2, NEXN, NFXL1, NNMT, NPNT, NUMBL, NUP35, NXN, OSBPL1A, PARVA, PAWR, PBX1, PDLIM3, PDLIM4, PDLIM7, PHLDB1, PHLDB2, PLOD1, PLTP, PLXDC2, PODN, POLD3, POSTN, PPFIA1, PRAF2, PSEN1, PTGFRN, PTGIS, PTPMT1, PXDN, QSOX1, RAB23, RAB34, RAB5A, RABL3, RAI14, RBBP7, RBM45, RBM4B, RCN3, REEP3, RHBDF2, RIN1, RRBP1, RRP36, SAMD1, SCAI, SEC24D, SERPINA1, SERPINA3, SERPINE2, SERPINF1, SERPING1, SERPINH1, SFRP2, SGCD, SLC12A4, SLC16A3, SLC37A4, SLC7A5, SLIT3, SLMAP, SMTN, SNRPA, SORBS2, SPECC1, SPECC1L, SPON1, SRPX2, SSC5D, SULF1, SUOX, TAGLN, TGOLN2, THBS1, THBS2, THBS3, TIMP1, TLN2, TMED3, TMEM165, TMEM201, TMUB1, TMX2, TNRC6B, TNS1, TPM1, TPM2, TRIOBP, TRUB1, TSEN34, TUBB2A, TUBB3, UACA, UBQLN4, UGDH, USP6NL, UTP23, VCAN, VCL, WAC, XYLB, YBX3, ZBTB10, ZBTB33, ZNF532, ZPR1, ZSCAN18

Column: mmc22.xlsx-Table_S21-Unnamed_8
Genes (268): ABR, ACAP2, ACP1, ACSL5, ACTR2, ADA, AKR1A1, AKR1B1, ALDH2, ALDH9A1, ANKRD44, ANP32E, AP1S2, APAF1, APBB1IP, APOBEC3G, ARHGAP17, ARHGAP4, ARHGDIB, ARHGEF1, ARHGEF6, ARPC1B, ARPC2, ARPC5, ARRB1, ARRB2, ATAD2B, ATM, ATP11B, ATP2A3, BAZ1A, BRK1, BTK, BTN3A1, BTN3A2, CAB39, CASP1, CBL, CCM2, CD74, CD82, CEP135, CFL1, CGGBP1, CHMP7, CHUK, CMPK2, CNDP2, COTL1, COX4I1, CRIP1, CRLF3, CSK, CSTF2, CTBP1, CTCF, CTSB, CTSD, CYB5B, CYFIP2, DCK, DDX24, DDX60, DEF6, DENND2D, DGKA, DOCK10, DOCK2, DOCK8, DR1, EFHD2, EHD1, ENOPH1, EPHX1, ERAP2, EWSR1, EXOSC7, EZR, FERMT3, FTO, GABPA, GATM, GBP2, GBP4, GCLC, GGT5, GIMAP7, GLOD4, GLTP, GMEB1, GMFG, GMIP, GMPR2, GNA12, GNA13, GTF2A1, GTF2A2, GTF2E2, HCK, HECTD3, HLA-DPB1, HLA-DRA, HMGB2, HNRNPD, IDH3A, IDH3G, IFI35, IL18, ILKAP, INO80, ITGA7, ITGAX, ITGB2, ITSN2, KDM2A, KIF2A, LAP3, LBR, LCP1, LCP2, LYN, MAP2K3, MAP3K2, MAP3K5, MAP4K2, MAPK1, MAPKAPK2, MGMT, MMAA, MMP9, MNDA, MORC3, MTMR1, MYCBP2, MYD88, MYO1F, NCBP2, NCEH1, NECAP2, NEK9, NFATC2, NFKB1, NFKB2, NGLY1, NMI, NRF1, OASL, OGFR, OPTN, OSBPL8, OSTF1, PARVG, PCMT1, PDCD4, PDS5B, PFKL, PFN1, PGM2, PIK3CD, PLD3, PLEKHA2, PLEKHO2, PLSCR1, PLVAP, PNP, POLR3F, PPAT, PPP3CB, PPP3CC, PPP6C, PPWD1, PRKAR2B, PRKCB, PRKCD, PRKD2, PRPS2, PSAP, PSIP1, PSMA4, PSMA5, PSMA6, PSMA7, PSMB2, PSMB3, PSMB9, PSME1, PSME2, PTGES3, PTPN6, PYCARD, RAB27A, RAB29, RAB8B, RABGAP1L, RABGEF1, RAD23A, RAPGEF6, REL, RENBP, RFTN1, RIN3, RIOK1, RNASEH2A, RNF213, RPA1, RPA2, RPL24, RPL34, RPL8, RPS6KA1, RPS6KA3, RPS6KA5, S100A9, SAMHD1, SEC11A, SEC11C, SERPINB1, SERPINB9, SH3BGRL, SH3BP1, SH3GLB2, SH3KBP1, SIPA1, SLC25A11, SLFN5, SMCHD1, SNRPD1, SPCS2, SRP72, STAG2, STAT1, STK24, STK38, STK39, STK4, SUB1, SUMO3, SWAP70, SYK, SYNE3, SYNGR2, SYNRG, TACC3, TAF15, TALDO1, TAP2, TAPBP, TBC1D22A, TBCA, TCEA1, TERF2IP, THYN1, TMPO, TMT1A, TOR1A, TOR1AIP1, TSEN54, TSPAN8, TUBA4A, TWF2, UBE2J1, UBTF, UFM1, UNC13D, USP11, UVRAG, VPS4A, XPC

Column: mmc23.xlsx-Table_S22-Gene
Genes (1596): A2M, AAGAB, ABCD1, ABCD3, ABHD11, ABI3BP, ABLIM1, ABLIM3, ABR, ABRAXAS2, ACACB, ACAD11, ACAD9, ACADS, ACAP2, ACE, ACOT11, ACP1, ACSL5, ACSM3, ACSS1, ACTN1, ACTR2, ACTR3, ADA, ADD2, ADK, ADNP, AEBP1, AFAP1, AFG2A, AFG3L2, AGAP1, AGAP3, AGR2, AGT, AHCY, AHSG, AIFM1, AIMP1, AK4, AKAP13, AKR1A1, AKR1B1, AKR1B10, AKR1C3, ALB, ALCAM, ALDH1A3, ALDH1L2, ALDH2, ALDH3A2, ALDH3B1, ALDH4A1, ALDH5A1, ALDH9A1, ALDOA, ALG2, ALOX5AP, ALPL, AMBP, AMOT, ANAPC1, ANGPTL2, ANK3, ANKRD13A, ANKRD44, ANP32E, ANPEP, ANTXR1, ANXA1, ANXA3, ANXA4, ANXA6, AOC3, AP1M2, AP1S2, AP3M2, AP4S1, AP5M1, AP5S1, APAF1, APBB1IP, APCS, APOA1, APOA4, APOB, APOBEC3G, APOBR, APOC1, APOE, APOL1, APOL3, APOO, ARFGAP3, ARG1, ARHGAP15, ARHGAP17, ARHGAP18, ARHGAP27, ARHGAP35, ARHGAP4, ARHGAP44, ARHGAP45, ARHGDIA, ARHGDIB, ARHGEF1, ARHGEF18, ARHGEF28, ARHGEF6, ARHGEF7, ARID1B, ARMC10, ARNT, ARPC1A, ARPC1B, ARPC2, ARPC4, ARPC5, ARRB1, ARRB2, ASAH1, ASAP3, ASPN, ASS1, ATAD2B, ATAD3B, ATF6B, ATG3, ATG7, ATL1, ATM, ATP11B, ATP12A, ATP1A1, ATP1B1, ATP2A3, ATP6AP1, ATP6V1B2, ATP6V1C1, ATP8A1, ATXN3, AUP1, AXL, AZGP1, BABAM1, BAG3, BAX, BAZ1A, BCKDHA, BCKDHB, BCL11B, BCL2L1, BDH1, BECN1, BGN, BICC1, BID, BIN2, BLMH, BLVRA, BOLA2, BPHL, BRK1, BRMS1, BROX, BTK, BTN3A1, BTN3A2, BZW2, C1QB, C1QC, C1QTNF3, C1QTNF5, C1R, C1S, C1orf198, C2, C3, C4B, C4BPA, C5, C6, C7, C8A, C8B, C8G, C8orf82, C9, CA2, CAB39, CABLES1, CACTIN, CAD, CADM1, CADM3, CALD1, CALML5, CAMK1, CAMSAP3, CAP1, CAPN6, CAPZA1, CAPZB, CARD11, CARD8, CARD9, CARMIL2, CASKIN2, CASP1, CASP8, CAVIN1, CAVIN3, CBL, CBR1, CBX3, CBX4, CBX5, CC2D1A, CCDC50, CCDC61, CCDC80, CCDC88B, CCDC9B, CCM2, CCNQ, CCP110, CD14, CD163, CD2, CD247, CD248, CD36, CD3D, CD3E, CD4, CD47, CD48, CD5, CD55, CD74, CD82, CD9, CDC42BPG, CDC42EP1, CDC50A, CDH11, CDH13, CDH3, CDH5, CDK1, CDK16, CDK5, CEMIP, CENPB, CENPC, CEP112, CEP135, CEP250, CEP290, CEP41, CEP97, CERS2, CFAP36, CFB, CFH, CFI, CFL1, CGGBP1, CGN, CHCHD3, CHDH, CHGA, CHI3L1, CHKB, CHMP7, CHST14, CHUK, CILP, CILP2, CIZ1, CKAP4, CKB, CLDN1, CLDN3, CLDN6, CLEC11A, CLIC2, CLIC4, CLIC5, CLIP2, CLMN, CLN5, CLSTN1, CLTB, CLU, CMBL, CMPK2, CNDP2, CNKSR1, CNN1, CNN2, CNN3, CNNM4, CNP, CNPY3, CNTRL, CNTROB, COA3, COIL, COL11A1, COL12A1, COL14A1, COL15A1, COL18A1, COL1A1, COL1A2, COL2A1, COL3A1, COL4A2, COL5A1, COL5A2, COL6A1, COL6A2, COL6A3, COL8A1, COLEC12, COLGALT1, COMP, COPS3, COPS7B, COPZ2, COQ8B, COQ9, CORO1A, CORO1C, CORO7, COTL1, COX4I1, COX7A1, CPT2, CPTP, CPXM1, CPZ, CR1, CRIP1, CRLF3, CROT, CRTAC1, CRTAP, CRTC1, CRYM, CSE1L, CSK, CSNK1E, CSPG4, CSRP1, CSTA, CSTF2, CTBP1, CTBP2, CTCF, CTHRC1, CTIF, CTNNA1, CTSB, CTSD, CTTNBP2, CTU1, CUL7, CUTA, CXADR, CYB5B, CYBA, CYBB, CYBRD1, CYFIP2, CYP51A1, DAB2, DAPL1, DARS2, DBT, DCAF13, DCD, DCK, DCN, DCPS, DCUN1D5, DDI2, DDX21, DDX24, DDX39A, DDX60, DDX60L, DECR2, DEF6, DENND2D, DERA, DERL2, DES, DGKA, DGLUCY, DHCR24, DHRS7, DIAPH1, DIP2C, DKC1, DLG1, DMTN, DNAAF5, DNAJC1, DNAJC19, DNAJC2, DNAJC7, DNM1L, DNM2, DNPH1, DOCK10, DOCK11, DOCK2, DOCK8, DPP6, DPP9, DPT, DPYSL3, DR1, DSC1, DSG1, DSP, DST, DTNB, DVL3, DYRK1A, DYSF, ECM1, EDC4, EEF1E1, EFEMP1, EFEMP2, EFHD2, EHD1, EHD2, EHD3, EHHADH, EIF2B2, EIF3F, EIF4G1, EIF4G3, ELANE, ELK1, ELMO1, ELMO2, ELMO3, EMILIN1, EMILIN2, EML3, ENG, ENOPH1, ENPEP, ENTPD1, EPB41L3, EPCAM, EPHA1, EPHX1, EPM2AIP1, EPS8L1, EPS8L2, EPS8L3, ERAP1, ERAP2, ERC2, ERLIN2, ERMP1, ERO1A, ERP29, ESRP1, EVI2B, EVI5, EVL, EVPL, EWSR1, EXOSC2, EXOSC7, EXOSC9, EZR, F11R, F13A1, F2, F8A1, FAM114A1, FAM162A, FAM193A, FAM20C, FAP, FBLN1, FBLN2, FBN1, FBN2, FBXL19, FCER1G, FCGBP, FCGR2A, FCGR2B, FERMT2, FERMT3, FGA, FGB, FGG, FGL2, FHL2, FIS1, FKBP11, FKBP1A, FKBP4, FKBP5, FKRP, FLG, FLII, FLNA, FLNC, FLYWCH2, FMNL1, FMOD, FN1, FNDC1, FNDC3B, FNTA, FOXK2, FPGT, FRAS1, FRMD4A, FRMPD1, FSCN1, FTCD, FTL, FTO, FTSJ3, FYN, FZD1, G6PD, GABPA, GABPB2, GALNT11, GALNT3, GALNT5, GATM, GBP1, GBP2, GBP4, GBP5, GC, GCAT, GCLC, GEMIN8, GFAP, GFPT2, GGT1, GGT5, GIMAP1, GIMAP4, GIMAP5, GIMAP7, GIT2, GLB1, GLDC, GLE1, GLOD4, GLTP, GLYR1, GMEB1, GMFG, GMIP, GMPR, GMPR2, GNA11, GNA12, GNA13, GNB1, GNB1L, GNG2, GOLIM4, GOPC, GPC1, GPC6, GPD1, GPD2, GPN3, GPRC5C, GPX7, GPX8, GRAMD1A, GRB2, GRK2, GSDMA, GSN, GSTO1, GTF2A1, GTF2A2, GTF2B, GTF2E2, GTF2F2, GTF2I, GTF3C3, GTPBP4, HADHA, HADHB, HCFC1, HCK, HCLS1, HDAC2, HDAC4, HDGF, HDLBP, HEATR1, HEATR5B, HECTD3, HELLS, HGSNAT, HIBCH, HIF1AN, HIP1R, HK2, HK3, HKDC1, HLA-A, HLA-DPB1, HLA-DQB1, HLA-DRA, HLA-E, HLA-F, HLTF, HMGB2, HMGN4, HMOX1, HMOX2, HNRNPA0, HNRNPAB, HNRNPC, HNRNPD, HNRNPU, HOOK1, HP, HPX, HRAS, HRG, HRNR, HS2ST1, HSBP1, HSD17B11, HSP90AB1, HSPA6, HSPA9, HSPD1, HSPE1, HSPG2, HTRA1, HTRA2, HTRA3, IDH1, IDH3A, IDH3G, IDO1, IDUA, IFI16, IFI35, IFIH1, IFT140, IGF2BP2, IGF2BP3, IGFBP7, IGLL5, IKBIP, IKZF1, IL16, IL18, ILF2, ILKAP, IMMT, INA, INO80, INPP1, INPP5A, INPP5D, INSR, INTS3, IPO13, IQGAP1, IQGAP2, IRAK1, IRF2BPL, IRF6, IRF8, IRS2, ISLR, ISYNA1, ITGA1, ITGA11, ITGA4, ITGA5, ITGA7, ITGAL, ITGAM, ITGAV, ITGAX, ITGB2, ITGB5, ITGB7, ITIH1, ITIH2, ITIH3, ITIH4, ITIH5, ITPK1, ITPR1, ITPRIP, ITSN1, ITSN2, JAG1, JPH2, JUP, KANK1, KANK2, KAT14, KDM1B, KDM2A, KDM2B, KEAP1, KIAA0319L, KIF16B, KIF1A, KIF26B, KIF2A, KIF5A, KLHL14, KLHL36, KLKB1, KMO, KMT2A, KMT2C, KNG1, KRIT1, KRR1, KRT1, KRT10, KRT17, KRT18, KRT19, KRT2, KRT25, KRT7, KRT71, KRT72, KRT77, KRT78, KRT8, KYNU, LAIR1, LAMA3, LAMA4, LAMB1, LAP3, LARP1B, LASP1, LBP, LBR, LCA5, LCK, LCP1, LCP2, LENG1, LETM1, LGALS1, LGALS4, LGALS9, LIG3, LIMA1, LIMD2, LIPA, LMAN2L, LMCD1, LMNB2, LMOD1, LNPEP, LONP1, LOXL2, LOXL4, LPP, LPXN, LRP1, LRPPRC, LRRC14, LRRFIP1, LSP1, LSR, LTBP1, LTBP2, LTBP3, LTF, LUM, LUZP1, LY75, LYN, LYZ, LZTFL1, LZTS3, MACROD1, MAGI3, MAIP1, MAMDC2, MAN1A1, MAN1B1, MAN2B1, MAP1A, MAP1B, MAP2, MAP2K3, MAP3K2, MAP3K5, MAP4K2, MAP4K3, MAP7D1, MAPK1, MAPKAPK2, MAPRE1, MAPRE2, MARCKS, MARCKSL1, MAT2A, MAT2B, MAX, MCAM, MCM4, MCM6, MCM7, MCRS1, ME1, ME2, MEN1, MFAP2, MFGE8, MFN1, MFSD1, MGMT, MGP, MGRN1, MICAL1, MICAL2, MID1, MIDEAS, MIEF2, MIGA1, MIMS1, MIPEP, MITD1, MMAA, MMP11, MMP14, MMP2, MMP9, MNDA, MOB3A, MORC3, MOV10, MPG, MPHOSPH10, MPI, MPP1, MPP7, MPRIP, MRC1, MRC2, MRPL11, MRPL19, MRPL37, MRPL39, MRPL40, MRPL43, MRPS16, MRPS2, MRPS22, MRPS25, MRPS27, MRPS5, MRPS7, MRPS9, MRTO4, MSH2, MSH6, MSI1, MSLN, MSN, MSR1, MTA1, MTA3, MTDH, MTHFD1L, MTMR1, MTX1, MUC1, MUC16, MVD, MVP, MXRA5, MXRA7, MXRA8, MYBBP1A, MYCBP2, MYD88, MYEF2, MYH10, MYH11, MYH14, MYL9, MYLK, MYO1B, MYO1D, MYO1F, MYO5C, NAAA, NAB2, NACC1, NAGK, NAGPA, NAT14, NAXE, NCAPD2, NCBP2, NCEH1, NCF2, NCF4, NCKAP1L, NCSTN, NDUFA13, NECAP2, NECTIN3, NEDD9, NEK9, NES, NEXN, NFATC1, NFATC2, NFKB1, NFKB2, NFKBIA, NFX1, NFXL1, NGEF, NGLY1, NHERF2, NIBAN2, NID1, NID2, NIP7, NIPSNAP1, NIPSNAP2, NIT1, NLN, NLRC3, NLRP2, NME2, NMI, NMNAT3, NNMT, NNT, NOL11, NOL4, NOLC1, NOP56, NOP58, NPC1, NPEPL1, NPL, NPLOC4, NPM1, NPNT, NPR1, NRF1, NSD3, NT5E, NUCLEOLIN, NUDT21, NUMBL, NUP35, NUP50, NXN, OAF, OAS3, OASL, OGDHL, OGFR, OGN, OLFML1, OLFML3, OPA1, OPA3, OPTN, OSBPL1A, OSBPL8, OSTF1, OTULIN, OXCT1, P3H1, P3H3, PABPC4, PACS1, PACSIN2, PALD1, PALLD, PARP1, PARP10, PARP14, PARVA, PARVG, PAWR, PAXX, PBX1, PCBD1, PCDH1, PCIF1, PCMT1, PCOLCE, PDCD10, PDCD4, PDE2A, PDGFRB, PDIA4, PDLIM2, PDLIM3, PDLIM4, PDLIM5, PDLIM7, PDRG1, PDS5A, PDS5B, PDXK, PDZK1IP1, PECAM1, PEPD, PEX19, PFKL, PFN1, PGAM5, PGGT1B, PGK1, PGM2, PHB1, PHB2, PHC1, PHGDH, PHLDB1, PHLDB2, PIK3C3, PIK3CD, PIP5K1C, PITPNB, PKD2, PKN1, PKP1, PKP2, PKP3, PLA2G4A, PLCD1, PLCG1, PLCL2, PLD3, PLEK, PLEKHA2, PLEKHA7, PLEKHO1, PLEKHO2, PLG, PLIN4, PLOD1, PLS1, PLS3, PLSCR1, PLTP, PLVAP, PLXDC2, PLXNC1, PM20D2, PMM2, PMVK, PNO1, PNP, PNPT1, PODN, PODXL, POF1B, POLB, POLD3, POLR1E, POLR2A, POLR3D, POLR3F, PON1, PON2, POSTN, POT1, PPA2, PPAT, PPFIA1, PPIF, PPIL2, PPL, PPM1F, PPP1CA, PPP1R12C, PPP1R18, PPP1R9A, PPP1R9B, PPP2R1B, PPP3CB, PPP3CC, PPP6C, PPWD1, PRAF2, PRDX6, PRELP, PRKACB, PRKAR2B, PRKCB, PRKCD, PRKD2, PRKG1, PRNP, PRPS2, PRPSAP1, PRPSAP2, PRR36, PRR5, PRUNE1, PSAP, PSAT1, PSD3, PSEN1, PSIP1, PSMA3, PSMA4, PSMA5, PSMA6, PSMA7, PSMB2, PSMB3, PSMB9, PSMD4, PSME1, PSME2, PSTPIP1, PSTPIP2, PTDSS2, PTER, PTGES2, PTGES3, PTGFRN, PTGIS, PTPMT1, PTPN6, PTPN7, PTPRC, PTPRE, PTX3, PUM3, PUS7, PWP2, PXDN, PYCARD, PYCR3, QSOX1, RAB10, RAB23, RAB27A, RAB29, RAB34, RAB3D, RAB5A, RAB8B, RABEP1, RABGAP1L, RABGEF1, RABL3, RAD23A, RAI14, RAP1A, RAP2B, RAPGEF6, RASA2, RASAL1, RASAL3, RASGRP2, RASIP1, RASSF2, RASSF8, RAVER1, RBBP7, RBM45, RBM47, RBM4B, RBM5, RBMS3, RBMXL1, RCN3, REEP3, REL, RENBP, REPS2, RFTN1, RGS19, RHBDF2, RHEB, RHOG, RHPN1, RHPN2, RIN1, RIN3, RIOK1, RIOX2, RIPK3, RIPOR1, RMDN1, RMDN3, RNASEH2A, RNF114, RNF213, RP2, RPA1, RPA2, RPL24, RPL34, RPL35A, RPL8, RPRD1A, RPS19, RPS6KA1, RPS6KA2, RPS6KA3, RPS6KA5, RPS9, RRBP1, RRP12, RRP36, RRP9, RSF1, RTN3, RUNX1, RUVBL2, S100A10, S100A8, S100A9, SAA1, SAA4, SAC3D1, SAMD1, SAMD9L, SAMHD1, SASH3, SBSN, SCAI, SCGN, SCLY, SCO1, SCP2, SDC4, SEC11A, SEC11C, SEC23A, SEC24A, SEC24B, SEC24D, SELL, SEMA3B, SEMA4B, SENP8, SEPTIN11, SERAC1, SERPINA1, SERPINA3, SERPINA4, SERPINA5, SERPINA6, SERPINA7, SERPINB1, SERPINB9, SERPINC1, SERPIND1, SERPINE2, SERPINF1, SERPINF2, SERPING1, SERPINH1, SFRP2, SFXN3, SGCD, SH3BGRL, SH3BP1, SH3D19, SH3GLB2, SH3KBP1, SH3PXD2A, SH3YL1, SIGLEC1, SIPA1, SLAIN2, SLC12A2, SLC12A4, SLC16A3, SLC25A10, SLC25A11, SLC25A13, SLC25A22, SLC25A29, SLC25A4, SLC25A6, SLC27A6, SLC34A2, SLC35F6, SLC37A4, SLC39A10, SLC39A7, SLC40A1, SLC4A1, SLC7A5, SLFN5, SLIT3, SLMAP, SMAP2, SMARCD1, SMCHD1, SMPDL3B, SMTN, SMYD5, SNAPIN, SNRPA, SNRPD1, SNX18, SNX5, SNX9, SORBS2, SORBS3, SORL1, SORT1, SOX17, SP140, SPAG7, SPATA20, SPATS2, SPCS2, SPECC1, SPECC1L, SPG7, SPINT1, SPINT2, SPOCK2, SPON1, SPTA1, SPTBN2, SPTBN5, SRFBP1, SRGAP3, SRP54, SRP68, SRP72, SRPX2, SRRM1, SRSF5, SRSF6, SSB, SSBP1, SSC5D, SSH3, SSRP1, STAB1, STAG2, STAT1, STEAP3, STK10, STK24, STK38, STK39, STK4, STMN1, STMN2, STX4, STX7, SUB1, SULF1, SULT1A4, SUMO1, SUMO3, SUOX, SVIL, SWAP70, SYK, SYNE1, SYNE3, SYNGR2, SYNJ1, SYNM, SYNPO, SYNPO2, SYNRG, SZRD1, TACC3, TACSTD2, TAF15, TAGLN, TALDO1, TAP1, TAP2, TAPBP, TARS2, TBC1D1, TBC1D22A, TBCA, TBXAS1, TCEA1, TCEA3, TCIRG1, TEP1, TERF2IP, TEX264, TF, TFB2M, TGFB1, TGFB1I1, TGFBI, TGFBR2, TGM2, TGM3, TGOLN2, THBS1, THBS2, THBS3, THBS4, THEM6, THNSL1, THYN1, TIMCC, TIMM44, TIMP1, TIMP3, TIPE2, TKT, TLN2, TMED3, TMED5, TMED9, TMEM109, TMEM163, TMEM165, TMEM201, TMEM38B, TMEM68, TMPO, TMSB4X, TMT1A, TMT1B, TMUB1, TMX2, TNC, TNIP1, TNRC18, TNRC6B, TNS1, TNS2, TNXB, TOMM20, TOMM5, TOMM70, TOR1A, TOR1AIP1, TOR2A, TP53I3, TPM1, TPM2, TPM3, TPM4, TPP1, TPPP3, TRA2A, TRABD, TRADD, TRAF1, TRAF3IP3, TRAPPC3, TRIM28, TRIM29, TRIOBP, TRIT1, TRMT10C, TRO, TRUB1, TSC22D4, TSEN34, TSEN54, TSN, TSPAN8, TSPYL5, TSTD1, TTC13, TUBA4A, TUBB2A, TUBB3, TWF2, TXNIP, TYMP, TYROBP, UACA, UAP1L1, UBA6, UBA7, UBE2J1, UBE2L6, UBFD1, UBQLN4, UBTF, UBXN1, UCHL1, UFM1, UGDH, UGGT2, ULK3, UMPS, UNC13D, UQCC1, UQCC2, UQCR10, UQCRB, UQCRQ, URI1, USP11, USP15, USP20, USP47, USP48, USP5, USP6NL, UTP23, UTP3, UVRAG, VAPA, VASP, VAT1, VAV1, VAV3, VCAM1, VCAN, VCL, VCP, VDAC1, VDAC2, VDAC3, VIL1, VIM, VKORC1, VPS13C, VPS4A, VSIG4, VTN, VWA1, VWF, WAC, WAPL, WAS, WDFY4, WDR1, WDR12, WDR3, WDR4, WIPF1, WNT10A, WNT11, WNT7A, WTAP, XPC, XPO5, XRCC1, XYLB, YAP1, YARS2, YBX3, YWHAB, ZAP70, ZBTB10, ZBTB14, ZBTB33, ZC2HC1A, ZC3HAV1L, ZFYVE26, ZMYM3, ZNF219, ZNF532, ZNF579, ZNHIT2, ZPR1, ZSCAN18
